Paper: PMC12669726 (part 2 of 2)
Source: Rummagene, which extracts columns of genes from supplementary tables. Genes are given as human symbols even where the study used another organism, and not in the table's order.

Column: 41467_2025_65842_MOESM5_ESM.xlsx-Supplementary_Data_3-Unnamed_6
Genes (452): CD44, LGALS3, HLA-DMB, SLC43A2, VMP1, AZU1, GOLGA8A, CD163, POLE4, ICAM3, ZNF493, ACTR2, CXCL8, MS4A7, NKG7, IER3, ZRANB2, CAST, PTPRE, PRSS21, TMEM176B, ASAP1, PLSCR1, SERPINB2, PLAC8, GRN, IVNS1ABP, MZB1, LRRC25, FYB1, TYMP, ZNHIT3, ATF7IP, FOS, PGM1, MXD1, GPX4, TMEM176A, CSTA, RASSF2, DNMT1, FTL, ERI1, C22orf39, GBP2, RPS10, PTP4A2, SLC44A1, TUBA1B, SLC38A2, PPP1CA, SLC25A1, C3AR1, CIRBP, TACC1, RPL36A, BRI3, CD52, NFIC, LY96, CLEC4A, EMP3, LACTB, PEBP1, RPS15, LRRC75A, NAIP, RPL32, DNAJC1, GTSF1, LCP1, PSMD2, PCLAF, PRSS57, ACTB, MAPRE1, TSR3, SH3BP5, TPMT, ARL8B, ACSL4, HLA-DPB1, TUBB4B, S100A9, C1orf122, SDF2L1, RPS13, CCDC57, JOSD2, PSAP, NHERF1, GYPC, CD4, ISG15, RPL34, RASSF5, PLEKHO2, PSMC1, FAM50A, IL6R, KLF2, PGD, CCL5, GNG11, HLA-F, APMAP, CPD, EPB41L3, PTPRCAP, MMP9, ZMYND11, RNASE6, VIM, TPM4, RELB, XAF1, COX20, MGST1, MRPL33, TFRC, VCAN, S100A10, C1orf162, TCEAL4, ZEB2, ATRX, LAPTM4B, EFHD2, KYNU, COTL1, CAB39, RETN, U2SURP, CYSTM1, NINJ1, MARCKS, S100A11, POU4F1, MT-CO3, MPO, MYL12A, LMNA, DRAM1, STAT1, TMEM167A, LAPTM5, NPC2, HBD, H4C3, MAP1LC3A, PRDX1, MT1X, OS9, F13A1, SETX, FCER1G, GPRIN3, TRIM13, RPL28, CST3, CCDC85B, JUN, IFI30, CASP3, SAMHD1, UBC, NUDT5, IFITM2, CYP1B1, HLA-DRA, MAPKAPK3, HSP90B1, NCF2, GSTO1, RBIS, HLA-DQA1, LST1, DSE, MPEG1, FASN, COPZ1, RNF216, UPF3A, CYBB, FOSB, FNIP2, TSTD1, LRBA, SMIM24, NUCB2, RPS12, AHNAK, APOBR, FCGR2B, LILRB2, ME2, FTH1, ARPC5, IL7R, RPAP2, PLAUR, TUBA4A, IL10RB, PAG1, NFKBIA, UBXN1, SPINK2, PSMD11, PSMB7, PPDPF, TYROBP, ARHGAP21, NRP1, ANXA2, IFNGR1, ACTR1B, FAM107B, ATP6V0B, THBS1, SOX4, MBOAT7, CALR, PSMC3, RPS21, LAMTOR2, HERC4, DMXL2, TWSG1, ANKRD28, SLC2A3, ALDH1A1, RAC1, RSRP1, OLA1, SPINT2, RPS24, FCGRT, UFD1, NBN, TNFRSF1B, SLC39A8, ERG, GPNMB, SOD2, CD63, ZFAND5, PPBP, PLEC, ATP2A3, TUBB, OTUB1, CTSB, PRKACB, APOL6, LENG8, IL17RA, MAFB, IL3RA, RPS27A, GATA2, BNIP3L, AOAH, FAU, SNX29, POLR1F, LRP1, PNP, ITGAX, RPL5, CD14, RANBP1, CTSH, NFE2L1, FGFR1OP2, RPS28, CTSD, OGT, GNB2, GK, CD40, HMGCS1, PLA2G7, CITED4, INSIG1, CALM1, CD68, PTAFR, RPL26, SPI1, HK2, ATP6V1F, LSP1, S100A6, RPL35A, MIDN, RPL41, HENMT1, MSRB3, CREBZF, UFC1, SOCS3, CLEC7A, APPL1, TNFAIP8, TFDP2, PSMB6, ZNF292, GET1, MYO1F, MANF, ITPR2, RAB31, COXFA4L3, RPL31, BNIP3, RPS8, TIMM50, LDHA, RPS15A, BTG1, H2BC12, CXCL3, NT5C, IL1B, LRP10, RASSF4, GRB2, OAZ1, CTSZ, OSTF1, UCP2, CCL2, HLA-B, THEMIS2, CD53, SLC7A11, CFL1, TLE5, RPS23, CLEC5A, LILRB1, LPXN, TPP1, LTB, CD300E, ADGRE1, OFD1, SMC4, PLD3, RNMT, CITED2, ANGPT1, VASP, NAMPT, TMED8, ARPC4, TUBA1C, METRNL, RBM47, ACADS, MPI, HDAC2, CTSW, SERPINB1, HOMER3, NDUFA6, CTSS, SLC43A3, PRNP, LACC1, HMGB2, ANXA5, MS4A6A, NCF1, IL13RA1, ATG3, PSMB3, ITPA, PSMC4, RAB1B, HSPA5, PCNA, ACP5, APIP, HSP90AA1, RPS14, MSI2, MARCKSL1, CDKN1A, DPYSL2, CLEC2B, RBM39, CD96, FAM162A, DIPK1B, RPL22L1, KCTD12, CD7, SYF2, SLC25A6, FGL2, DNAJC15, IGSF6, PLIN2, FCGR2A, ATP13A3, FCGR1A, CCR5, QSOX1, LMAN1, TIMP1, SFT2D1, GLUL, ZFP36L1, ENG, CAPG, SYNGR1, SAT1, CTSL, TNFRSF4, EIF5, IFI44L, ANPEP, NDUFAF6, AGPAT3, CISD3, NUMB, IRAK3, LYZ, ARRB2, RPS25, CTSC, IQGAP1, LGALS1, RB1, ADAMDEC1, CSTB, TYMS, RPL30, GPR183, IFI6, SDC2, SERTAD1, GRHPR, FLNA, S1PR4, PDE4DIP, HIF1A, RAB37, EBI3, TMPO, HLA-DQA2

Column: 41467_2025_65842_MOESM5_ESM.xlsx-Supplementary_Data_3-Unnamed_12
Genes (1302): ILF3, LGALS3, ATRAID, LIMS1, CLDN10, POLE4, PSMB2, HACD1, DTYMK, MAPRE1, MT-CO1, RPS6KA3, ZNF511, FLNA, TLR2, HNRNPUL2, IFNGR2, RPS4Y1, FGR, NDUFB9, PROM1, RBM8A, CD300A, OSBPL11, NDUFB1, HECA, DAPK1, IL13RA1, ATP6V0D1, CTSH, HNRNPLL, RPL26L1, CD2AP, CAB39, IPO7, RAB10, PSMA5, RPL18A, CAP1, MS4A6A, TFDP2, EEF1B2, ATG3, PSAP, CEBPG, FIS1, CTDNEP1, TMOD3, RESF1, PTMA, NFKB1, VASP, LAIR1, MZB1, SEC61G, NCF4, UBA1, SLIRP, CDC50A, RB1, LRBA, OGT, SLC43A2, EIF4G2, RPL34, PSMD8, CAPZA1, IQGAP1, NAMPT, SEMA6B, TUG1, GNB1, KIF5B, CPAP, TCEAL4, MLC1, N4BP2, CD53, P4HA1, CCDC124, TRIM24, CD93, SUPT4H1, CD47, GNA15, NOP53, USP44, TSC22D1, SSRP1, P2RX4, UGGT1, EREG, FOXC1, SCAND1, SH3BP5, GPR183, LAMP1, ROMO1, BMI1, EWSR1, TNFSF10, MCL1, MPEG1, PSMC5, ID2, MBOAT2, SLC43A3, SPINT2, HNRNPC, SMYD3, IQGAP2, INPP4B, PSMD2, GOLGA8B, PAK2, PTGES3, KIT, DNAJC3, UCP2, GNB2, ATP5F1E, TLK2, SLC44A1, SYTL1, ARPC4, EIF4EBP2, CTSZ, IFNGR1, SCN9A, KYNU, BAZ1A, TPM4, RPL6, RHOQ, TMSB10, CPVL, MYL6, QKI, TYROBP, MIDN, SPECC1, RPL11, CALR, AMN, ICAM3, RPL29, FAM216A, EIF3A, HNRNPM, MAP4K4, CD7, DAZAP1, MPI, NCEH1, RGS10, SQSTM1, BAZ2B, RPLP0, TOPBP1, RPS18, ATF7IP2, MTURN, NPDC1, TEX30, YME1L1, ZBTB8A, CD37, PBRM1, CLEC12A, NFKBIE, BACH1, HELLS, GALNT2, ATL3, C5AR1, DHCR24, CIB1, RPS26, METTL9, COL24A1, HLA-DMA, CTNNBL1, RHOG, MANF, LTBP1, SERPINB2, HNRNPA2B1, EMD, PSMB1, WIPF1, XPOT, SYNGR1, SNRPG, HLA-DRB1, NDN, LAPTM5, EIF4H, RIF1, PSMA7, PLD3, DENND6B, RPL8, AGXT, FAAP20, BLVRB, MGST1, TNFAIP2, ERI1, CCT6A, GAPDH, ROCK1, SERPINA1, AGFG1, TOP2B, TNFAIP8, PSMD3, XPO1, NFAT5, CNBP, NAPA, RNH1, ATP5MJ, MARCKSL1, TMEM33, STON2, HLA-DQA1, PRSS57, SOD2, POMP, TRA2B, CD36, COTL1, FMNL1, ALDOA, AKR1C3, EZR, RPL7, LGALS3BP, APOL4, GPR27, PLEC, LETMD1, TIMP1, MPHOSPH8, ZBTB7A, PLAAT4, TAOK1, EIF4G1, PPP1R15B, LMO4, CYB5B, NUP214, GSTK1, PA2G4, TXNDC17, UFD1, SELENOP, POLR3GL, IL10RB, RPL39, CLIP1, MRPL36, MCM3, FGL2, RUNX3, RPS2, SRSF5, LENG8, YWHAB, OFD1, RPL13, CDKN2C, YWHAE, COX17, F11R, LDHA, RASGRP3, ETS2, KDM3A, CNN2, EIF3E, IL6R, NEGR1, CHD7, SPG21, BEX3, PLTP, FGFR1OP2, TOMM22, USP25, MATR3, DST, FNDC3B, CDC42EP3, GAMT, LUC7L3, CST3, DNAJC1, CCDC167, NUCKS1, ENG, MCTP1, ARL8B, AAK1, CDK2AP2, DNAJC5, GLRX5, C1orf122, PSMC3, ZFP36L1, JOSD2, FXYD5, PAXX, IL17RA, GPX1, SON, CYBB, TAB2, VMP1, PRAM1, KRT18, CD46, IER3, TXNIP, RSL1D1, RASSF2, CKB, TNRC6B, GCA, S100A11, DDX60L, H1-2, ITM2A, BDP1, DDX5, RAB1B, CDC42, SRSF3, KRT10, HCST, HIF1A, INKA1, MYO1F, CDC42SE1, PPDPF, EVL, SLC39A8, RPS10, CYSTM1, PLEK, CCDC3, RPS5, PILRA, RPAP2, WDR1, EIF5A, CMTM6, PDXK, CCL2, MED13L, MPO, NDUFS7, HACD4, TPT1, KLF6, CIBAR1, RAB5C, PHGDH, ATP13A3, FUCA1, MS4A7, SPAG9, RFLNB, HINT1, SET, SORL1, SLC38A2, SLC2A5, SERPINB1, FLNB, BTG2, LYN, H2AJ, PPIB, ATP5PD, PSME3IP1, SFT2D1, BCAT1, BRD2, THBS1, PSMD4, JUN, C1QTNF4, JARID2, HEBP2, ACSL4, CD52, H3-3B, CDKN1C, ACOT11, MAP3K1, MRFAP1, COPE, RAB32, RHOA, HLA-A, KCNK17, ACAP1, NDUFA3, CXCR4, IRS2, SLC25A24, ZFR, DYNLT1, TMEM176A, ARPC5L, MNDA, RPS27A, STK4, LPCAT2, SNRPF, BZW1, TRIB1, ARPC5, GNG11, ARCN1, PKM, ZMYND8, SPATC1L, EEF1A1, ORAI3, UPP1, GRB2, AP1S2, RPS15A, EFHD2, SH2D1A, IGFBP2, UQCC2, DDIT4, BASP1, AARS1, COX8A, SMC6, PRDM16, RPS23, EEF2, DEK, CD99, DNAJC12, CAST, LMO2, TMSB4X, NUP58, MTMR6, RPS4X, LYZ, FAM162A, CASP4, ALOX5AP, NDUFAF8, LAMTOR2, NUDT5, CAPN2, MT-CO2, ATP5ME, ZNF326, GTPBP4, CSTA, F13A1, CD14, MACC1, PLEKHO2, PGK1, SCPEP1, IGBP1, ALDH1A1, SAT1, JCHAIN, VEGFA, BCL3, MCTS1, LMNA, HSPA4, SNRPE, NUP62, ITGA6, GSTP1, SNRPB, SNCA, FRAT2, FBXW5, EGFL7, TIMM17A, PFN1, APOBR, GPX4, CAPG, CMIP, TNFRSF4, NSD2, DCAF13, RPL22L1, FOS, CCL3, RAB37, MRPL14, PTPN22, IL1RN, CGAS, ACTR2, PHLDA1, MT-ND2, PLAGL1, OGFRL1, FTH1, LY6E, RSRP1, DICER1, IL2RG, ITGAE, MYL6B, CSTB, TUBB, CD109, PSMA4, CTNNB1, RPS19, NCF2, HSP90AA1, ARHGAP26, SETX, RPL28, TTC27, RELB, GYG1, SUGT1, MSI2, DEAF1, APP, CHMP4A, OSBP, RAB31, TAF10, NAIP, CLEC11A, PPP2CA, CTNNA1, UQCRQ, PPP4R1, PDIA4, RAB11FIP1, TNPO1, ZNRD2, FCGRT, MRPS6, BNIP3L, IMPDH2, MTHFD2, RPS19BP1, TMEM167A, MRPS25, SNRPD1, IER5, OSTF1, LACTB, LAP3, DNMT1, PDLIM2, RPL12, KPNA3, CFL1, CTSB, USP3, HDGF, EIF2S2, HSD17B11, HERPUD1, RPL36, HEXB, RCBTB1, NFIL3, MCMBP, NAA10, PCNA, AZU1, OSBPL8, SH3BGRL3, MRPL33, HRAS, IGSF6, HLA-DPA1, PTBP1, S100Z, TYMS, COPS9, HPS3, NCOA3, EPSTI1, PPP1R14B, AGPAT3, ECI2, BCL2A1, MAP3K20, PRKACB, N4BP2L2, TNFRSF1B, NCF1, MRPL52, VIM, BLVRA, UBALD2, MVP, DUT, TMEM150A, ARHGAP30, ZFP36, ARHGDIA, LACC1, SMCO4, MYH9, PDE3B, CLSPN, PTX3, MTCH2, CYFIP2, LRRC25, ATP1B1, DYNLL2, HMGN2, MYL12A, PRNP, VAPA, CFAP36, MPZL2, NDUFS6, KPNB1, STMN1, RPL7A, DIAPH1, NCOA4, ZYX, UPF3A, CNR2, CLTC, MAP1A, ATF5, GPRIN3, BCLAF1, PLAUR, KMT2C, HHEX, TUBA1B, RPL17, RPL41, YARS1, DBI, FBRSL1, SLC1A4, RETN, SYNCRIP, PTEN, DAP, HTATIP2, CYB5R4, TM9SF3, MAFB, XBP1, ATP2A3, H2BC12, RPL18, MOB3B, IL18, EMID1, SPNS3, KIAA0930, THUMPD3, SFPQ, NF1, DUSP1, GUCY1A1, MCM6, CEBPD, SCP2, SDF2L1, PRDX2, TMEM91, NUMB, HLA-DMB, C1orf162, CDKN1A, HOXA9, DPYSL2, CEBPA, RUNX1, DOCK1, ELANE, CDK6, SPPL2A, NACA, RPS7, HLA-DQA2, FCER1G, CTSL, CSF1R, ARAP1, MCM2, SERPINB8, FOSB, CD63, GADD45GIP1, PPM1G, TUBGCP2, ALDOC, SOCS3, HOMER3, RWDD1, VDAC3, POLR2L, GATA2, PGD, ATP6V0B, COX6B1, SLC1A5, NUDC, SMCHD1, CD44, BID, FTO, SLC3A2, SLC7A11, PRSS21, HIPK2, MACF1, XAF1, SURF4, CALHM6, SPCS3, SLC25A37, IKZF1, LYL1, LBR, SIVA1, IFITM3, CCL7, ZNF106, COQ4, MAP2K3, IRF7, HOPX, NFE2L1, PCGF5, NSD1, NINJ1, PRKAR2B, RPL26, CYCS, PAG1, NFIX, RPS3, NICOL1, BNIP3, RPS27, AIG1, SKIL, RPS15, RPN1, CCPG1, CHML, PTPRCAP, EMP3, POLR1D, PPP2R5E, CCDC85B, CYTL1, FABP5, CENPU, ODC1, ADA2, TNIK, FAM107B, FOSL2, GTF3A, CPD, FOXN2, NDUFA6, CD163, EMC3, NINJ2, NXF1, S100A10, NFE2, NIBAN1, EIF3H, MGAT1, RAD23A, ERICH1, RCC2, SLC9D1, PPP4R3A, RBX1, SH3KBP1, RNASEH2C, CCDC88B, HNRNPU, TFRC, NBPF10, RACK1, CD40, EBPL, SEC24D, LRRC58, EPB41L3, IFNAR1, TAX1BP1, TXNL4A, UBA6, AP3D1, SLC2A3, DHX9, MOB1A, LXN, ISG20, BRD4, U2SURP, XRCC6, ABCC1, SRSF7, CBR1, PLSCR1, NUCB1, NREP, QPRT, CHTOP, PTPRE, DDX3Y, NFKBIZ, EGR1, ACTB, S1PR4, PDIA6, ZNF503, TCERG1, CYP1B1, CD68, AHNAK, AK2, CDV3, CALM3, RPS24, BTG1, SAMHD1, ST8SIA4, CEBPB, SERPINB6, H1-4, YPEL3, CD300E, MCM7, YWHAZ, KCTD12, SIRPA, DNAJA1, FCGR2A, RPL10, LCP1, ITGAX, PNISR, SLC75A1, CAT, MRPL20, SRI, NKG7, SNF8, TTC14, CLEC2B, CITED4, RAC1, RGS19, RPSA, ANTKMT, HSPA1A, UROD, ERG, SLC39A3, MEF2C, APRT, GLO1, GLIPR1, RPS25, CALCOCO2, GDI2, CHST12, PSMD1, PDCD4, RPL19, BAALC, SCN2A, HDHD5, PRPF40A, ADA, CCR1, AGPAT5, PIK3AP1, GMPR2, ATP5MF, ISG15, MRPL12, GET1, ALYREF, PTP4A2, DIPK1B, HOXB9, SPINK2, HNRNPA3, CAPRIN1, EDEM1, FLOT1, RPL15, HOXA5, PCMTD1, NPEPPS, GYPC, SRPRB, LSM4, ABLIM1, UBXN1, UBE2D1, RAB27A, METRNL, DSC2, CHEK1, S100A9, SFSWAP, SMIM24, FRYL, SRM, TLR4, COX11, P4HB, POU4F1, TYMP, PGP, CTSW, HIP1, CLU, VAT1, PEBP1, TMEM59, MEGF9, RNASE6, IL6ST, FRY, MCM4, SUZ12, NDUFS1, LRRC59, TRAPPC6A, RPS14, INTS1, RAPGEF1, MAP3K2, ITGB1, H2AZ1, FAM50A, STAB1, MARCKS, LMNB1, EIF3D, PNP, CLTB, ANXA2, SHMT2, RNF213, STK17B, NOL12, PBXIP1, EDF1, CHCHD10, OAZ1, ARL2, TCEAL9, TET2, ASNS, H1-10, CRYGD, MACROH2A1, DSE, HNMT, EEA1, MRPL41, RPL35A, FUT4, FBP1, CCND3, RBP4, SPTSSA, HDAC2, STIP1, PIM3, RRP7A, ATOX1, RPL27, TPM3, HMGB3, CRIP1, IFI27L2, RPL32, ATP5MK, ACSL1, MBP, IDH1, RPS3A, IER2, SRA1, ERBIN, UBE2S, RPL3, GHITM, TMPO, MT-ND5, ARRB2, CYTIP, CD74, LYST, MT-ND4, CLNS1A, KIF22, MXD1, RNASE2, RPL24, LTB, MSRB3, ETF1, HNRNPDL, NIBAN2, NSFL1C, SNCAIP, STAT1, FAR1, JUNB, CPA3, RPL5, DNAJC15, BST2, IGF2R, SV2A, S100A6, CD59, ATF4, PSMC4, NASP, RNASE3, ATXN1, TLN1, RPL30, CSGALNACT2, RBM47, NSMCE2, IRAK1, GRK3, RASSF5, RPS28, B4GALT5, IGFBP7, PSMB3, TMA7, LST1, LAPTM4B, S100A8, CCL28, HLA-DQB1, HSPA8, ELOB, MT-ND3, GAS7, FRG1, ACSL3, RHEX, MGST3, CAMLG, NDUFS8, FCGR2B, NENF, HMGB2, HOXA7, RPS6, SPTBN1, SUB1, COX7B, STXBP2, TCF4, LPXN, SSR1, FTL, EIF5, F2R, MAGOHB, TSTD1, UBE3A, FUNDC2, GK, HSBP1, GNG5, IPO5, U2AF1, PSMD11, KLF4, RPS9, AURKAIP1, SWAP70, FBXW9, BLOC1S1, IGLL1, RBMS1, NFKBIA, LSM3, TEC, KAT6B, FCGR1A, PADI4, IL1B, MICOS10, SMC1A, EIF4E2, THEMIS2, WSB1, UBC, MT-CYB, MOB3A, LGALS1, RWDD4, HMGB1, GTF3C6, PRELID1, PSMC1, CSF3R, ITM2C, PSME2, HCLS1, SRGN, PPIF, PRKAR1A, PSMD7, SPTAN1, HSD17B12, HNRNPR, ZEB2, SEC61A1, MT2A, TM7SF3, ANAPC11, HNRNPK, SEC61B, ATP6V1F, RAB13, HLA-F, SNX6, TGFB1, ENSA, IVNS1ABP, GCC2, NR3C1, COX7A2, BAZ1B, MYDGF, RGL4, SOCS2, GMDS, PXK, TACC1, FUS, SDCBP, HSPH1, MDFIC, SMC4, DDX39A, CTSG, IRF2BP2, ITGB2, COXFA4L3, PSMB7, TRIM22, FYB1, HSPA5, CALM1, PRRC2C, BRI3, PHACTR2, GCSAML, BANF1, ZNF766, GNAI2, API5, DAZAP2, MMRN1, NOP58, KTN1, TEX264, RPL14, C6orf62, VPS29, SMARCA4, CPSF2, RANBP1, VKORC1, ARMH1, RIOK3, HMGCS1, HLA-DRB5, CBX3, CTSD, SERBP1, HLA-C, MDM4, PSMB6, VCAN, CMBL, PPP1CA, TSLP, ISCU, SOX4, HEXA, FLII, CNST, HCK, GADD45B, LY96, GINS2, INSIG1, MBOAT7, SSR3, PDLIM1, HSPA9, SLCO3A1, CITED2, ZFAND5, ADGRG1, CD96, BTF3, NIPBL, DMXL2, FARSA, PFKP, COPZ1, CCT5, HMOX1, RNMT, BEX4, RBIS, SLC25A6, ATP8B4, AZI2, WDFY1, SPI1, WARS1, EIF3L, HNRNPD, EEF1D, SARAF, PRDX1, WDR86, AGO4, RPS8, TMEM176B, ITM2B, IFI44L, RBPJ, PCBP1, ABCF1, CAVIN1, PLIN2, QSOX1, TXN, ACTR3, H2AC20, S100A12, EMILIN2, EIF3J, GTSF1, DDX21, MYB, PTAFR, ANXA5, GALNT1, PCLAF, MCM5, NUBP2, ANGPT1, USP1, GRN, CCNY, PLPPR3, MAP7D1, GLIPR2, HNRNPUL1, MYC, GOLGA8A, RPL10A, SEC11C, CALM2, CPNE3

Column: 41467_2025_65842_MOESM6_ESM.xlsx-Sheet1-Supplementary_Data_4_Overlapping_down-DEGs_in_the_FSClow_ALDH1A1_subset_FSClow_ALDH1A1_vs_others_related_to_Fig_5
Genes (155): EFHD2, FAM50A, FCGRT, ITGAX, CD53, DNMT1, CSTA, RNASE6, IL10RB, SAT1, ATG3, UBC, VCAN, PGD, RELB, CD163, DMXL2, DSE, CALR, LAPTM5, PCNA, LAMTOR2, RAB1B, CALM1, SLC2A3, PLEC, IVNS1ABP, TFRC, PTAFR, S100A9, APOBR, ACTR2, QSOX1, CD63, OAZ1, LCP1, SH3BP5, THBS1, S100A6, IQGAP1, LY96, HSPA5, IL6R, PNP, SLC7A11, LST1, CTSL, ATP6V0B, HLA-DQA1, RASSF5, SPI1, ENG, COPZ1, IER3, MANF, HLA-DMB, NINJ1, PSMD2, LACC1, ACSL4, PLEKHO2, ZFP36L1, NAMPT, LMNA, MIDN, PTP4A2, PSMB7, ARL8B, LGALS3, CD44, PSMC4, EMP3, ZFAND5, TPM4, SLC43A3, F13A1, NFE2L1, CYSTM1, VIM, PSMD11, ACTB, MYL12A, CD14, MS4A6A, TUBA1B, CDKN1A, CD40, MAPRE1, SFT2D1, PRSS21, PPP1CA, SLC44A1, PPDPF, IL17RA, CD300E, LACTB, GPR183, RB1, PSMC1, FCGR2A, HOMER3, LPXN, FYB1, CTSH, GPRIN3, CYBB, HIF1A, MRPL33, RBM47, INSIG1, CAB39, PCLAF, ARPC5, SETX, CITED4, EPB41L3, CYP1B1, MS4A7, CTSD, SLC43A2, MPO, IL13RA1, CFL1, SAMHD1, HDAC2, ANXA2, MPEG1, HLA-DQA2, AHNAK, MAFB, POLE4, SDF2L1, LYZ, COTL1, GNB2, EIF5, KCTD12, CTSB, FCGR1A, MBOAT7, S100A10, ARRB2, DNAJC15, THEMIS2, SLC38A2, ZEB2, TMEM176B, MYO1F, NFKBIA, ARPC4, COXFA4L3, SOD2, ANXA5, PSAP, AGPAT3
